Paper: PMC8760785
Gene lists read by software from the paper's tables and supplementary files (Rummagene). Names were converted to human gene symbols, whatever the organism studied; row order is not kept.

Column: 13048_2021_930_MOESM1_ESM.xlsx-Sheet1-A_list_of_2483_immune-related_genes_from_ImmPort
Caption: Additional file 1. Supplementary Table S1: A list of 2483 immune-related genes from ImmPort
Genes (1375): PPP3CC, CXCL1, KLRC4, NEDD4, IFNL2, DEFB105A, TIE1, IFNK, PLA2G2A, SEMA3C, DEFB113, DEFB115, PLXNA1, ICOS, CHGB, TMSB4Y, ESRRA, TNFSF11, NR5A2, TNF, AGRP, TRPC4AP, NR1H3, PSME1, PTGER1, SAA2, NAMPT, ANGPT1, DEFB118, CMTM4, FGFR1, CCL11, PLXNA3, IFNA16, PROC, WFDC2, AKT2, KIR2DS4, TEK, TAFA5, RXFP3, SP1, DEFB116, CXCL17, SLC11A1, CCL4L2, FPR1, LCP2, HFE, AHNAK, IL27RA, ESR2, CCR5, LOC102724971, PIK3CD, LTBP3, GNAI1, NDRG1, MAPK3, PROK1, IL6ST, SRC, TNFRSF17, HLA-DRB4, IFNGR1, LTBP2, MAP2K1, FGF23, GUCA2A, IL16, TNFSF9, CD28, LTBR, TGFB3, APOBEC3G, IL13, TG, FAM3D, IL19, IKBKB, DEFB123, KIR3DL1, MANF, CSH1, CD1A, ADRB1, KIR2DL2, CD79A, CCL14, GAST, CELA1, MLNR, GREM2, PAEP, SBDS, GNRH2, IL12RB1, S100A7, HLA-DRB1, IFNA10, LOC102723407, CD48, S100P, NOX1, S100A5, INSR, DEFB114, HLA-C, NFATC1, TNFSF14, ULBP2, HLA-DRA, IFNA4, PPY, GIPR, ADM2, IFNA7, FAS, PDGFRA, FGFR4, PGRMC2, AR, HLA-F, IL3RA, CCL2, NPPA, EDNRA, IL7R, EGFR, NR1H4, SOCS3, APOH, GMFG, WFIKKN1, ANGPTL6, GZMB, TNFRSF19, IL36B, ROBO3, PCSK1, APOD, PDGFC, RSAD2, TRH, IL36R, TYMP, ANGPTL5, PDGFA, HGF, PI15, SEMA4B, PSMD6, GDF7, PLAU, GSK3B, MIF, IL2RB, CIITA, TAFA4, CBLB, CLCF1, GDNF, ORM1, LEFTY1, PGR, RXFP2, PLXNB2, PRKCA, SOS1, JAK2, IL36A, KLRC3, OSM, GHSR, PRKCQ, GDF15, AMHR2, PPBP, OAS1, MTNR1B, NR1D1, HLA-DRB5, AMH, LEP, CCL1, CGB3, C5AR2, NFATC3, SEMA4D, GPHB5, DEFA1, IFNA5, PIK3CG, CCRL2, PTPN6, ULBP1, IRF3, PLSCR1, LTBP1, NFYC, OXT, FGF12, STAT1, GRK2, INSL3, JAK1, CTSE, SFTPA1, ESM1, SDC1, LTB4R2, SDC4, GHRH, INSL5, IL20, PAK4, IL21R, TMSB4X, NOX3, DEFB107B, CALR, DEFB106B, CD209, KLKB1, TNFRSF9, EIF2AK2, PDGFD, SHC2, EPPIN, OPRM1, HSPA4, CCL21, CSF3R, IFNAR1, EDN3, SLPI, TNFRSF11A, SDC3, EDN2, IKBKG, RNASE2, DEFB130A, BPIFA2, DUOX1, NEO1, MASP1, CCL8, DEFB104B, TNFRSF1A, IL7, PSMD8, PTH1R, PCSK2, PSMD13, IFNL1, NPPC, IL1A, NDP, DEFB129, IL13RA1, LEAP2, LMBR1, IL37, TNFRSF18, RBP5, CRIM1, NFATC2, TNFRSF13C, SPAG11A, GMFB, FSHB, ERAP2, OGFR, GDF3, MAPK1, SPAG11B, HLA-DOA, HTR3E, STC2, MUC4, PIK3R2, PAK2, GRN, MX2, SORT1, F2R, RBP7, CXCR4, PRDX1, ANGPTL2, IL9R, CMTM7, NTF4, IL25, GDF1, NFKBIZ, BPIFA1, FGF6, TPM2, VGF, ARG2, CSHL1, CRLF2, HSPA6, SCT, DEFB112, ZC3HAV1L, FOS, FSHR, GREM1, PSMC2, LALBA, CXCL14, ITGAL, CCR1, PRLHR, NRTN, PTH2R, IFNL3, IGH, CCL27, NR2C1, NR2E1, GPR32, DEFA6, GLP1R, CSRP1, IL17F, PRL, PLCG2, FLT1, GHR, CXCL6, SEMA7A, KIR2DL3, PSMD7, TSHR, CMTM8, PDIA3, PTPRC, S100G, SH3BP2, IGF1R, PTGS2, IRF7, ENG, BPIFA3, THRB, TRIM5, CXCL8, RLN1, S100A16, CD86, PROCR, JAG2, IL10RA, NRG3, IDO1, TMSB15B, FGFR2, GPHA2, NOS2, FGR, RXFP1, HSPA1A, NCOR2, RNASE3, NUDT6, SST, FGA, SDC2, RBP4, TUBB3, FCGR3A, CNTF, PAK1, TNFRSF13B, BPI, TGFB2, TAP1, TLR3, HLA-A, ACKR4, TSHB, IL1B, AZGP1, VEGFC, GIP, CGA, ADA2, FAM3C, MC4R, BMPR1A, CNTFR, CD3D, HLA-DPB1, PIK3CA, DKK1, IFNW1, TAPBPL, CCN2, HBEGF, ACTG1, LCN15, SEM1, S100A1, TNFRSF10A, CLEC4M, HAMP, TRHR, DEFB110, GALR3, IL2RG, MBL2, CALCRL, OSGIN1, PSMD10, GH2, AGT, PSMB8, THBS1, ADIPOQ, TGFBR3, FGFRL1, ANOS1, CCL4, PLAUR, ADCYAP1R1, RORC, PGLYRP4, DEFB135, CD8B, NFKBIB, LBP, EDN1, DEFA3, MC3R, ACTA1, AVPR1A, ADM, MET, TNFRSF11B, NPFF, BMP3, DEFB1, CD19, TAP2, EPGN, IFI30, MAP3K14, TYROBP, STC1, NGF, HTN1, FGF14, INS, HJV, TNFSF8, REG3G, TNFRSF21, MR1, VCAM1, CCK, LRSAM1, PPP3CB, VAV3, CD3E, GDF10, CCL25, PSMD2, VEGFB, LCN12, LCN10, IL10, SLIT2, PSMD3, PDIA2, HRAS, CCR10, IL17RC, IL26, PAK5, BPIFC, LCN1, CD1D, MDK, CD247, OASL, MCHR1, SLC29A3, IL32, MICA, TNFRSF12A, CTSL, SLURP1, KIR3DL2, FGF5, JUN, IL21, RABEP1, IL36G, IGF2R, MAP3K8, HSPA5, ACVRL1, NMBR, TBK1, LACRT, VIP, IL1RAP, PTGDS, CREB1, DEFB134, PGC, SH2D1B, FGF10, AVPR2, GCGR, DAXX, ZAP70, SEMA6B, GPR33, TKFC, RETN, UBR1, UNC93B1, CMTM6, PSMD4, RAET1G, IL33, HLA-E, RORA, CCL19, STAT3, IGK, C5, CER1, NFKB1, LCN6, SLIT1, ARRB1, RELA, FABP4, RORB, IL22RA2, IFNA1, RXRA, BTC, CX3CR1, BPIFB3, SEMA6A, NR2F6, CYBB, ZC3HAV1, CTLA4, RAC3, S100A7A, AEN, DEFB103B, MTNR1A, SOD1, PSME2, DEFA4, NTF3, DEFB105B, CALCA, PRKCG, IL17RA, FIGNL2, BMP1, LCNL1, NR0B1, HTN3, LHCGR, CXCR2, IL5RA, DDX17, TNFRSF8, SLC22A17, ACVR1B, IL17B, IL23R, C3, VAV1, GALP, CD74, AZU1, NR3C2, COLEC10, CSH2, IL12RB2, KL, DEFB4B, OBP2A, BPIFB4, PPARD, HTR3C, MUC5AC, LEFTY2, IL4, PTN, BMP2, SEPTIN7, CDNF, ACVR1C, CD40LG, BMP10, CYSLTR2, DEFB107A, DEFB131B, CCN3, UCN3, NPPB, PF4, KLRD1, RXRG, TMSB10, IL18R1, CCR6, AP3B1, DHX58, PGLYRP1, MAVS, FABP3, CCL17, CMTM5, PPP4C, NPY, KITLG, GCG, SECTM1, CGB1, CD72, KIR2DL5A, GFAP, BMP4, GRP, NR1D2, TLR4, LGMN, HNF4G, CASP3, HDAC1, TINAGL1, ROBO1, CSF2RA, GALR2, BECN1, IKBKE, TOR2A, DEFB128, OSMR, SPINK5, ISG20, MPL, CXCL2, CD244, DES, LTA, RETNLB, S1PR2, INHBB, BRAF, ACVR2B, TNFSF12, ACKR2, GRAP2, PLTP, ANGPT4, UTS2B, DEFB108B, CRHR2, PIK3R5, NR2C2, TGFBR1, SCG2, FGF16, LMBR1L, PAK6, IL10RB, RBP1, NR4A1, RFXAP, SOS2, GH1, FGF8, CCR9, ITGB2, CMA1, TAFA1, SFTPA2, PPP3R2, HTR3D, IGL, CD70, RABEP2, CRIPTO3, RAET1E, TNFSF10, SSTR1, CCL24, KIR2DS1, RASGRP1, SEMA6D, ZYX, BCL3, RARB, ADIPOR2, FGF17, KIR3DL3, LCK, GHRL, LILRB3, CHUK, BMP8B, CCL3, COLEC12, CXCL12, ACO1, HSPA2, GDF6, ECPAS, CSF2RB, ANGPTL4, IL15, SYK, MAP2K2, ELAVL1, IRF5, SLC40A1, MIA, IL17RD, OGN, TNFSF13, SCGB3A1, KDR, RLN3, DEFB4A, AGTR2, CXCL5, LTB, ERAP1, TLR8, CX3CL1, PRLH, MC2R, CCL22, FGF2, FGF3, EPO, SOCS1, IL3, CGB8, BTK, NFAT5, TNFRSF14, NCR1, CCR4, ITK, S100Z, FCN2, PDK1, GKN1, HLA-B, PSMD1, MLN, ACVR2A, HSPA1L, RFXANK, PLAAT4, PENK, FGF1, PTPN11, INHBC, CXCL16, XCL2, IFNB1, CHP2, CD81, PSMC4, TNFRSF10B, FABP7, PLXNA4, OBP2B, CCL20, TMSB15A, CDH1, CRABP1, S100A3, CD1C, CRIPTO, MASP2, KLRC2, R3HDML, IL31RA, TFRC, PTHLH, C8G, HDGFL3, KLRK1, FGF18, NCK2, IRF9, BPIFB6, CORT, TNFSF15, OSTN, CD1B, EPOR, CXCR1, TNFRSF6B, RAC2, PTH, PGF, NRP1, DMBT1, LGR5, CXCL10, ADRB2, C5AR1, QRFP, TAFA3, XCR1, HSPA8, PTGDR, NFYA, TNFSF4, SFTPD, OPRL1, CARD11, IFNA2, CETP, LTF, ADRM1, CMTM2, TYK2, MSTN, PSMD11, IL38, NRG2, MSR1, HDGF, IL11RA, UCN2, HTR1A, PGLYRP3, SH2D1A, CMTM1, IFNE, AMELX, GHRHR, TNFRSF10D, CCL26, FCGRT, IL20RA, SEMA3A, SLC10A2, FASLG, CCL28, STAB2, GNRHR, THPO, CXCL13, FLT4, S100A14, RAET1L, BMPR2, UTS2, BMP7, IL17C, CGB5, AVP, DCD, TAFA2, PIK3CB, WNT5A, LCN8, CDK4, SERPIND1, NPR1, IL17RB, NOD2, CRLF3, FGF21, INSL4, TK2, KIR2DL1, PRKCB, CCL4L1, S100A2, FABP6, PNOC, PIK3R3, CBL, CAT, S100A11, TCHHL1, HCST, SEMA6C, MMP12, LGR4, OPRD1, IL2RA, PTK2, HNF4A, CRLF1, IL23A, FCGR3B, B2M, C3AR1, LGR6, ILK, HLA-DPA1, IL4R, INHA, NCK1, CYLD, RIGI, DEFB132, NR2E3, EREG, PTGFR, IL17A, ARAF, S100A9, PPIA, DEFA5, BMP6, STING1, ROBO2, PIK3R1, HLA-DMA, FABP5, RELB, GLP2R, DEFB124, TNFRSF1B, S1PR1, LAT, DUOX2, CXCL9, NFKBIA, POMC, LTB4R, CHGA, CALCR, HMGB1, HTR3A, NPR3, TNFRSF10C, CCL3L1, KIR2DS3, NR3C1, CTSB, VIPR2, IL1R1, NENF, CCL13, HSP90AB1, IFITM1, NOS1, IFIH1, PDCD1, TGFBR2, IFNLR1, NGFR, FGF11, PDGFB, CTF1, OLR1, MYDGF, PTX3, RHOA, NRG4, CCL23, IL33R, PRF1, VTN, PAK3, ANGPTL7, PRTN3, TCF7L2, ULBP3, IFNGR2, ACKR3, SEMA5B, GDF5, GDF9, CXCR3, FGF20, AGER, CRH, CCR8, SEMG1, PTGER3, ELN, HMOX1, PROK2, NR6A1, SEMG2, MICB, HLA-DRB3, FGF4, AMBN, IL20RB, FPR2, SEMA4G, ICAM1, NMB, NR1I3, GPR17, PSMC6, CCR3, FURIN, FABP12, RFX5, NLRX1, RASGRP3, DLL4, FGF22, BPIFB2, TFR2, CTSS, INHBE, ESRRB, DEFB121, PLCG1, BPIFB1, IL22RA1, CRHR1, CSK, PSMC3, AGTR1, APLN, CXCL3, BID, DEFB103A, PDGFRB, MALT1, LCN9, TRIM22, NRP2, APOBEC3A, CD14, NR1H2, CCR7, CALCB, SSTR5, PSPN, RLN2, ELANE, S100B, IRF1, VIM, TSLP, TRAF3, CCL18, SHC1, RNASE7, ALB, TGFA, SEMA4C, PPARG, IL18RAP, EDNRB, MAPT, INS-IGF2, VDR, LIF, INPP5D, SKIC2, A2M, DEFB104A, FYN, CKLF, PDF, BMP8A, ITGAV, IAPP, AVPR1B, PTGDR2, TNFSF13B, IFNA13, DEFB136, FGF19, FCER1G, ENDOU, VEGFA, LYZ, BPHL, IGF2, CACYBP, PLXNB1, APLNR, SERPINA3, BMPR1B, INHBA, ESRRG, FABP2, GNLY, PF4V1, DEFB127, IL22, PTAFR, TMPRSS6, IL36RN, CSF1, FLT3, NR2F2, CLEC11A, CSF1R, EGF, SHC4, IL6, LYN, PTH2, ISG20L2, NCR2, MAPK8, OPRK1, HRG, PMCH, CCL7, CHP1, PLXNB3, DEFB126, S100A13, TAC1, LEPR, IL9, LRP1, GNRH1, KCNH2, NR1I2, DEFB106A, PDGFRL, IL6R, CSF3, TNFAIP3, CST4, ADIPOR1, NR2F1, VEGFD, ARTN, LANCL1, TAPBP, IFNA8, NRG1, RXRB, CLDN4, LPA, IL18, IL15RA, S100A8, TLR7, FLT3LG, KLRC1, TPT1, PTK2B, NFYB, BDNF, CAMP, GDF2, SEMA4F, IL24, CTSG, IL17RE, SEMA5A, TNC, IL27, CD1E, SCTR, HLA-DMB, CBLC, APOBEC3F, APOBEC3H, SEMA4A, CXCR6, NR4A2, CD40, EBI3, MPO, DEFB119, RBP2, PML, CXCR5, TACR1, PGLYRP2, NODAL, NOX5, XCL1, ANXA6, PSMC5, TGFB1, FGFR3, UCN, S100A6, PPP3CA, MARCO, DEFB125, IFNAR2, S100A12, CD8A, APOM, CD4, INSL6, KIR2DL4, CCL15, AQP9, CD79B, PLXNC1, PTGER2, HCK, FGF7, TEC, IL31, NFKBIE, TNFSF18, KRAS, PRLR, GDF11, SHC3, HSP90AA1, DEFB130B, IL13RA2, IL12B, IFNA14, IFNA21, LECT2, GRB2, PSMC1, CMTM3, SSTR2, SEMA3G, GPI, SEMA3B, LIMS1, MMP9, HLA-DOB, GPER1, NCR3, PPP3R1, JUND, ECD, NTS, TXK, IL2, IGF1, PSME3, BST2, FGF13, MX1, IREB2, TNFRSF25, FAM3B, ABCC4, PMP2, CRP, FGF9, ICAM2, CDC42, DCK, UBXN1, REG1A, ESR1, PLXND1, CCL3L3, PYY, BMP15, BIRC5, F2RL1, CCL5, IL12A, KNG1, NRAS, PTGER4, SEMA3F, CD22, JAG1, IL5, LTBP4, PDYN, PI3, EED, TRIM27, CSF2, IFNG, CMKLR1, ADAR, OXTR, ANGPTL3, IFNA6, CGB7, IL17D, MCHR2, HLA-DQB1, SEMA3D, ANGPTL1, HLA-DQA2, ACKR1, CANX, CHIT1, S100A10, RARG, VIPR1, SAA1, NFATC4, VAV2, ORM2, THRA, CR2, AIMP1, IL1R2, CD3G, LCN2, CYSLTR1, NOD1, CSPG5, IL34, BMP5, PSMD14, IL11, PLXNA2, DEFA1B, IFNA17, RAF1, CCN1, BCL10, HSPA1B, RNASEL, CGB2, SYTL1, NOX4, CD320, TLR2, SPP1, AREG, NR5A1, CRABP2, RARA, UMODL1, HTR3B, GBP2, NR4A3, FCGR2B, PSMD5, GAL, TANK, KIR2DS5, CXCL11, MC1R, TXLNA, HLA-G, LIFR, CCL16, AKT3, DEFB131A, AKT1, LHB, MAPK14, PRDX2, APOBEC3C, PPARA, FABP9, BACH2, TLR1, TNFRSF4, ISG15, SEMA3E, IL1RN, BLNK, NR0B2, HLA-DQA1, RAC1, BRD8

Column: 13048_2021_930_MOESM2_ESM.xlsx-Sheet1-Unnamed_1
Caption: Additional file 2. Supplementary Table S2: A list of 421 differentially expressed immune-related lncRNAs
Genes (132): NR4A3, IRF3, SLC22A17, CALR, RAC2, PDGFRB, ARG2, BRD8, CD81, IDO1, CTSS, OXTR, RAC1, TRAF3, PGR, SECTM1, CD48, SP1, ESR1, CSRP1, UNC93B1, CCL20, MAVS, TYMP, TYK2, NCK2, NR2F6, LTBP4, IL17RC, NR4A1, PLAU, PLXNA3, TNFRSF19, CD22, FGFR3, ILK, BIRC5, EED, PRKCQ, TRPC4AP, TPT1, S100A2, BECN1, HSPA5, ITGB2, BMP7, DDX17, GRB2, CCN2, FCER1G, HLA-DQB1, TYROBP, AKT2, F2R, BCL3, VAV1, CXCL17, EDNRA, PLXNB1, ACVR1B, LIF, UBXN1, PDGFRA, PPP4C, LCN2, DEFB126, CCL11, PSMB8, FGF18, CD74, HSP90AB1, ADRM1, S100A6, FGFR1, SLPI, FYN, NFKBIB, PROK1, TAP1, VIM, TNFRSF14, MC1R, NTF3, LTB4R2, CTSB, NDRG1, INHBB, THBS1, PSMC4, MICA, TAPBPL, HTR3A, IFIH1, CD3D, SEMA6C, IGF2, TAPBP, NMB, NFKBIZ, NOD1, IKBKG, CASP3, BTC, CYBB, CYLD, SEM1, CXCL11, PLCG1, GRN, FGFRL1, CSF1R, CSF1, RAF1, KRAS, NPR1, LRP1, RIGI, SAA1, CIITA, IL11RA, HCST, GNRH1, ENG, NR5A1, LGR5, GBP2, IRF9, LYN, AQP9, PTPN6, MSR1, S100A1
